Paper: PMC10285067
Source: Rummagene, which extracts columns of genes from supplementary tables. Genes are given as human symbols even where the study used another organism, and not in the table's order.

Column: Table1.XLSX-supplement_table1-GSE65372
Caption: Click here for additional data file
Genes (6): LPCAT3, PYGL, ELANE, FZD9, PCBP1, RIPK3

Column: Table1.XLSX-supplement_table1-GSE25097
Caption: Click here for additional data file
Genes (35): MAP1LC3C, IRF1, PELI1, IPMK, FAS, ATG5, SLC25A4, NLRP6, TICAM2, GZMB, ALOX15, SLC6A13, BOK, ACSL5, NLRP3, GCLM, MAP1LC3A, TMEM123, PPIF, TP63, GCLC, ALKBH7, BNIP3, YBX3, IL1B, SLC7A11, SAT1, NLRC4, CYBB, GSDMC, NLRP7, FASLG, PRKACA, CASP4, CASP1

Column: Table1.XLSX-supplement_table1-TCGA-LIHC
Caption: Click here for additional data file
Genes (18): CAV1, PGAM5, NOD1, CASP6, FTL, PCBP2, MT-CO2, UCN, TSPO, TP53, GSDMB, FTH1, RIPK1, CYCS, CASP9, NOD2, LY96, CHMP2B

Column: Table1.XLSX-supplement_table1-GSE65372_GSE25097
Caption: Click here for additional data file
Genes (8): TNF, SLC40A1, NLRP2, IRF2, HEBP2, ZBP1, SLC39A8, IL18

Column: Table1.XLSX-supplement_table1-GSE25097_TCGA-LIHC
Caption: Click here for additional data file
Genes (52): IRF3, FADD, CP, ACSL3, CHMP3, ARHGEF2, VDAC2, TRAF2, GSDME, CHMP4C, BAX, TLR4, RBCK1, PJVK, CD14, MAP1LC3B, CYLD, ATG7, CHMP2A, TF, ACSL4, CHMP4A, TLR3, BIRC2, TFRC, HMOX1, SLC3A2, CASP3, BAK1, PLCG1, ITPK1, CHMP7, HMGB1, CHMP4B, CHMP6, NLRP1, SAT2, SLC6A6, GSS, PYCARD, NUPR1, CFLAR, MLKL, TICAM1, NOL3, STEAP3, TIRAP, SPATA2, ACSL6, ACSL1, GSDMD, SCAF11

Column: Table1.XLSX-supplement_table1-GSE65372_GSE25097_TCGA-LIHC
Caption: Click here for additional data file
Genes (5): DNM1L, SLC39A14, SLC11A2, PRNP, CASP8
